Paper: PMC4474637
Gene lists read by software from the paper's tables and supplementary files (Rummagene). Names were converted to human gene symbols, whatever the organism studied; row order is not kept.

Column: pone.0130749.s002.docx-0-Gene
Caption: levels were normalized to the corresponding expression levels of the TCPS seeded VECs (see **S1 Table**)  Summary of hemostatic protein DNA primer sequences used for qRT-PCR.(DOCX)  Click here for additional data file
Genes (7): ADAMTS13, GAPDH, NOS3, SERPINE1, TF, TFPI, VWF
